Source: Rummagene, which extracts columns of genes from supplementary tables. Genes are given as human symbols even where the study used another organism, and not in the table's order.

Genes (6): ERCC2, ERCC4, ERCC5, OGG1, XPA, XPC
Column: fgene-05-00116.nxml--SNP
Caption: except for CDK7 protein involved in TFIIH complex in the tumor tissue only (Table **2**)  Correlation of expression of 17 genes involved in NER pre-incision complex with overall NER incision activity (Pearson's correlation coefficient)CCNHCDK7CSBDDB1DDB2ERCC1LIG1MNAT1RAD23BRPA1RPA2RPA3XPAXPBXPCXPDXPF

Genes (16): CCNH, CDK7, DDB1, DDB2, ERCC1, ERCC2, ERCC3, ERCC4, LIG1, MNAT1, RAD23B, RPA1, RPA2, RPA3, XPA, XPC
Column: fgene-05-00116.nxml--Gene

Paper: PMC4033188
